Source: Rummagene, which extracts columns of genes from supplementary tables. Genes are given as human symbols even where the study used another organism, and not in the table's order.

Genes (16): CYP7A1, HAS1, HAS2, HAS3, HYAL1, HYAL2, RNASET2, UGDH, UGP2, UGT1A1, UGT1A3, UGT1A6, UGT1A9, UGT2A3, UGT2B7, UXS1
Column: ADVS-12-2411888-s001.docx-1-Target_gene

Paper: PMC11948071
